Gene lists read by software from the paper's tables and supplementary files (Rummagene). Names were converted to human gene symbols, whatever the organism studied; row order is not kept.

Genes (5): TDG NEIL2 PARP2 APEX1 UNG
Column: 12885_2015_1957_MOESM5_ESM.docx-0-Unnamed_3

Paper: PMC4682235
